Paper: PMC3516534
Gene lists read by software from the paper's tables and supplementary files (Rummagene). Names were converted to human gene symbols, whatever the organism studied; row order is not kept.

Column: pgen.1003046.s004.xls-direct_interactions-Insulin
Caption: (MITIN) network consisting of 886 genes and a total of 1259 interactions, 70 direct (**Table S1**)  Direct interactions between mitochondria and insulin cascade genes.(XLS)  Click here for additional data file
Genes (44): ACACA, AKT1, AKT2, CALM1, CALM2, CAPN1, CAV1, FOXO1, FOXO3, GSK3B, IKBKB, INSR, KRAS, MAPK1, MAPK10, MAPK3, MAPK8, MKNK2, NOLC1, PCK1, PIK3CG, PIK3R1, PIK3R3, PKLR, PPP1CA, PRKAA2, PRKACA, PRKAR1A, PRKAR2A, PRKCI, PRKCZ, PTEN, RASA1, RHOA, RPS6, SFN, SLC2A4, SOS2, SRC, STX4, TSC2, YWHAB, YWHAG, YWHAQ

Column: pgen.1003046.s004.xls-direct_interactions-Mitochondria
Genes (35): AK2, AKAP1, AKAP10, ARHGAP17, ATP5F1B, BCL2, BCL2L1, BID, BRCA1, C1QBP, CMC4, DNAJA3, DNM1L, ESR1, ESR2, HK1, HK2, HSPD1, KIF1B, MAP3K5, MTIF2, PCK2, PDK1, POLG, PRKCA, SCP2, SH3BP5, SLC25A5, TGM2, TP53, TUFM, UCP2, UCP3, VAMP1, WASF1

Column: pgen.1003046.s007.xls-Total_degree3-Gene
Caption: ESR1, with a total of 93, 36, 29, 25, and 19 indirect connections, respectively (**Table S4**)  Number of direct and indirect connections of each mitochondria and in insulin gene to the insulin cascade and mitochondria systems, respectively.(XLS)  Click here for additional data file
Genes (197): ACACA, ACTA1, AK2, AKAP1, AKAP10, AKT1, AKT2, ALDH1A3, ALDH1B1, ALDH2, APBB1, ARFGAP1, ARHGAP17, ASS1, ATP5F1B, BAX, BCL2, BCL2L1, BCL2L2, BCR, BID, BNIP3, BRCA1, C1QBP, CALM1, CALM2, CALML3, CAP1, CAPN1, CASP8, CAV1, CBL, CBLB, CLIC4, CMC4, CPT1B, CREB1, CRK, CRKL, CSK, CTSB, CYCS, CYP11A1, DAP3, DGUOK, DIABLO, DMGDH, DNAJA3, DNM1L, DOK1, DUT, EIF4E, EIF4EBP1, ELK1, ESR1, ESR2, ETFDH, ETHE1, FBP1, FBP2, FOXO1, FOXO3, GOT2, GPD2, GPI, GRB10, GRB2, GRN, GRPEL2, GSK3B, HADHA, HADHB, HCLS1, HK1, HRAS, HSPD1, HTRA2, IDH3A, IKBKB, IMMT, INPP5B, INPP5K, INS, INSR, IRS2, JAK1, KIF1B, LRPAP1, MAP2K1, MAP2K2, MAP3K1, MAP3K5, MAPK1, MAPK10, MAPK3, MAPK8, MCL1, ME3, MKNK1, MKNK2, MPG, MRPL13, MRPL15, MRPL17, MRPL3, MRPL4, MRPS14, MRPS15, MRPS27, MT-CO2, MTIF2, MTOR, NCK1, NCK2, NDUFA1, NDUFAF1, NOLC1, NT5M, OPA1, OTC, PCK1, PCK2, PDE3A, PDE3B, PDK1, PDPK1, PHB1, PIK3CG, PIK3R1, PIK3R2, PIK3R3, PKLR, PLA2G1B, PLA2G2A, POLG, PPARGC1A, PPP1CA, PRKAA1, PRKAA2, PRKACA, PRKACG, PRKAR1A, PRKAR2A, PRKCA, PRKCI, PRKCZ, PRKX, PTEN, PTK2, PTPN1, PTPN11, PTPRA, PTPRF, RASA1, RHOA, RHOT2, ROCK1, RPS6, RPS6KB1, SCP2, SFN, SGK1, SH3BP5, SLC25A15, SLC25A2, SLC25A5, SLC2A4, SOCS3, SOD1, SOD2, SOS2, SRC, SREBF1, STAT5B, STX4, TBC1D4, TGM2, TIMM50, TIMM8A, TOMM34, TOMM40, TP53, TRAP1, TRIP10, TSC1, TSC2, TUFM, TYMP, UCP2, UCP3, VAMP1, VAMP2, WASF1, YWHAB, YWHAG, YWHAH, YWHAQ

Column: pgen.1003046.s007.xls-Total_degree3-Ensembl_Gene_ID
Genes (194): ACTA1, AK2, AKAP1, AKAP10, AKT1, AKT2, ALDH1A3, ALDH1B1, ALDH2, APBB1, ARFGAP1, ARHGAP17, ASS1, ATP5F1B, BAX, BCL2, BCL2L1, BCL2L2, BCR, BID, BNIP3, BRCA1, C1QBP, CALM1, CALM2, CALML3, CAP1, CAPN1, CASP8, CAV1, CBL, CBLB, CLIC4, CMC4, CPT1B, CREB1, CRK, CRKL, CSK, CTSB, CYCS, CYP11A1, DAP3, DGUOK, DIABLO, DMGDH, DNAJA3, DNM1L, DOK1, DUT, EIF4E, EIF4EBP1, ELK1, ESR1, ESR2, ETFDH, ETHE1, FBP1, FBP2, FOXO1, FOXO3, GOT2, GPD2, GPI, GRB10, GRB2, GRN, GRPEL2, GSK3B, HADHA, HADHB, HCLS1, HK1, HRAS, HSPD1, HTRA2, IDH3A, IKBKB, IMMT, INPP5B, INPP5K, INS, INSR, IRS2, JAK1, KIF1B, LRPAP1, MAP2K1, MAP2K2, MAP3K1, MAP3K5, MAPK1, MAPK10, MAPK3, MAPK8, MCL1, ME3, MKNK1, MKNK2, MPG, MRPL13, MRPL15, MRPL17, MRPL3, MRPL4, MRPS14, MRPS15, MRPS27, MTIF2, MTOR, NCK1, NCK2, NDUFA1, NDUFAF1, NOLC1, NT5M, OPA1, OTC, PCK1, PCK2, PDE3A, PDE3B, PDK1, PDPK1, PHB1, PIK3CG, PIK3R1, PIK3R2, PIK3R3, PKLR, PLA2G1B, PLA2G2A, POLG, PPARGC1A, PPP1CA, PRKAA1, PRKAA2, PRKACA, PRKACG, PRKAR1A, PRKAR2A, PRKCA, PRKCI, PRKCZ, PRKX, PTEN, PTK2, PTPN1, PTPN11, PTPRA, PTPRF, RASA1, RHOA, RHOT2, ROCK1, RPS6, RPS6KB1, SCP2, SFN, SGK1, SH3BP5, SLC25A15, SLC25A2, SLC25A5, SLC2A4, SOCS3, SOD1, SOS2, SRC, SREBF1, STAT5B, STX4, TBC1D4, TGM2, TIMM50, TIMM8A, TOMM34, TOMM40, TP53, TRAP1, TRIP10, TSC1, TSC2, TUFM, TYMP, UCP2, UCP3, VAMP1, VAMP2, WASF1, YWHAB, YWHAG, YWHAH, YWHAQ

Column: pgen.1003046.s005.xls-real_out_indirectes1-Insulin
Caption: 12 links, respectively. Indirect interactions involved 286 linker internode genes (Figure S1, Dataset S1, **Table S2**)  Indirect interactions between mitochondria biology and insulin signaling cascade genes.(XLS)  Click here for additional data file
Genes (89): ACTA1, AKT1, AKT2, ARFGAP1, BCR, CALM1, CALM2, CALML3, CAP1, CAPN1, CAV1, CBL, CBLB, CREB1, CRK, CRKL, CSK, DOK1, EIF4E, EIF4EBP1, ELK1, FBP1, FBP2, FOXO1, FOXO3, GRB10, GRB2, GSK3B, HRAS, IKBKB, INPP5K, INS, IRS2, JAK1, LRPAP1, MAP2K1, MAP2K2, MAP3K1, MAPK1, MAPK10, MAPK3, MAPK8, MKNK1, MTOR, NCK1, NCK2, NOLC1, PDPK1, PIK3CG, PIK3R1, PIK3R2, PIK3R3, PKLR, PPARGC1A, PPP1CA, PRKAA1, PRKAA2, PRKACA, PRKACG, PRKAR1A, PRKAR2A, PRKCI, PRKCZ, PRKX, PTK2, PTPN1, PTPN11, PTPRA, PTPRF, RASA1, RHOA, ROCK1, RPS6, RPS6KB1, SGK1, SLC2A4, SOCS3, SOS2, SRC, SREBF1, STAT5B, STX4, TBC1D4, TRIP10, VAMP2, YWHAB, YWHAG, YWHAH, YWHAQ

Column: pgen.1003046.s005.xls-real_out_indirectes1-Internode; pgen.1003046.s006.xls-Full_list_internodes-hgnc_symbol
Genes (281): ABL1, ACTA2, ACTB, ACTG2, ADA, AK1, AK5, AK7, AKAP5, ALDOA, ALDOB, ALDOC, ANXA2, API5, APP, AR, AXIN1, BCAR1, BCL2L11, BIRC5, BTK, CASP3, CCND1, CCT5, CD2AP, CDC25C, CDC42, CDK7, CDK9, CDKN1A, CHUK, CKB, COIL, CREBBP, CSNK1D, CSNK2A1, CUL1, DDX21, DGKZ, DHX15, DHX9, EBNA1BP2, EEF1A1, EEF2, EGFR, ERCC3, EZR, FADD, FBXW11, FHL2, GAPDH, GNL3, GNMT, GRIN2B, GRM5, GSK3A, GTF2B, GTF2F2, H1-10, H1-3, H2BC14, HK3, HMGN1, HNRNPA1, HNRNPH2, HNRNPM, HNRNPU, HSP90AA1, HSPA4, HSPA8, HTT, IGF2BP1, IKBKE, IKBKG, IL3RA, ILF2, ILF3, IQGAP1, IQGAP2, ITGB1, ITGB3, ITPA, ITPKA, JUN, JUNB, KPNA2, KPNA6, LMNB1, LMO4, LRP1, LRPPRC, LUC7L2, LYAR, LYN, LYST, MAP2K3, MAP2K4, MAP2K6, MAP2K7, MAPK12, MBP, MCC, MDM2, MED1, MSH2, MSH6, MTA1, MYBBP1A, MYC, NAA38, NAP1L1, NAT10, NCKAP1, NCOA1, NCOA3, NFKB1, NFKB2, NFKBIA, NFKBIB, NME1, NME1-NME2, NME2, NME3, NME4, NME5, NME6, NME7, NOP58, NOS1, NOS3, NUCLEOLIN, PARD3, PDCD2, PEA15, PEBP1, PIN1, PKM, PLA2G4A, PLCG2, PLD1, PML, POLA1, POLB, POLD1, POLE, POLE2, POLE3, POLE4, POLH, POLI, POLK, POLL, POLM, POLQ, POLR1A, POLR1B, POLR1D, POLR1E, POLR1G, POLR2H, POLR2L, PPM1D, PPP2CA, PPP3CA, PPP3CC, PRKDC, PRNP, PSEN2, PTGS2, PUF60, PWP1, RAB4A, RAC1, RASAL2, RB1, RBM28, REL, RELA, REV3L, RFC2, RIPK1, RIPK2, RPL10A, RPL11, RPL12, RPL13, RPL13A, RPL14, RPL15, RPL18, RPL18A, RPL19, RPL21, RPL22, RPL23, RPL23A, RPL24, RPL26, RPL27, RPL27A, RPL28, RPL29, RPL30, RPL31, RPL32, RPL35, RPL35A, RPL36, RPL37A, RPL39, RPL4, RPL5, RPL6, RPL7A, RPL8, RPL9, RPLP0, RPLP1, RPLP2, RPS11, RPS12, RPS13, RPS14, RPS15, RPS15A, RPS16, RPS17, RPS2, RPS23, RPS24, RPS29, RPS3A, RPS5, RPS6KA1, RPS6KA3, RPS7, RPS8, RPS9, RRAD, RSL1D1, SCYL2, SF3B1, SF3B2, SF3B3, SF3B4, SH3KBP1, SKP1, SMAD3, SMAD4, SNAP23, SNRPA1, SNRPB, SNRPD1, SNRPD2, SNRPD3, SNU13, SRP14, SRPK1, SRSF1, STAM, STAT3, STAT5A, STK11, SYNJ1, TCOF1, TOP1, TOPBP1, TRAF1, TRAF2, TRAF6, TUBA1A, TUBB1, U2AF1, U2AF2, UBE2I, UBE2L3, VAMP7, VIM, WAS, WWOX, YBX1

Column: pgen.1003046.s005.xls-real_out_indirectes1-Mitochondria
Genes (83): AK2, ALDH1A3, ALDH1B1, ALDH2, APBB1, ARHGAP17, ASS1, BAX, BCL2, BCL2L1, BCL2L2, BRCA1, C1QBP, CASP8, CLIC4, CPT1B, CRY1, CTSB, CYCS, CYP11A1, DAP3, DGUOK, DIABLO, DMGDH, DUT, ESR1, ESR2, ETHE1, GOT2, GPD2, GPI, GRN, GRPEL2, HADHA, HADHB, HCLS1, HK1, HSPD1, IDH3A, IMMT, INPP5B, MAP3K5, MCL1, ME3, MPG, MRPL13, MRPL15, MRPL17, MRPL3, MRPL4, MRPS14, MRPS15, MRPS27, MT-CO2, MTIF2, NDUFA1, NDUFAF1, NT5M, OPA1, OTC, PHB1, PLA2G1B, PLA2G2A, POLG, PRKCA, SH3BP5, SLC25A15, SLC25A2, SLC25A5, SOD1, SOD2, TGM2, TIMM50, TIMM8A, TOMM34, TOMM40, TOMM70, TP53, TRAP1, TUFM, TYMP, VAMP1, WASF1

Column: pgen.1003046.s009.doc-0-HGNC1
Caption: traits such as obesity, adiposity, response to glucose challenge, hypertension or coronary artery disease (**Table S6**)  SNPs with distance less than 250 Kb to the internode genes associated with complex diseases or traits related to type 2 diabetes.(DOC)  Click here for additional data file
Genes (51): ADA, AK1, AR, BIRC5, CCT5, CDK9, CREBBP, DDX21, FHL2, GNL3, H1-3, HNRNPM, IGF2BP1, ILF3, ITGB3, JUN, LRP1, LRPPRC, LYST, MED1, NCOA1, NFKB1, NFKBIB, NME3, PLCG2, PLD1, POLH, POLK, POLM, POLR1D, PUF60, RASAL2, RPL18, RPL21, RPL27A, RPL32, RPL6, RPL7A, RPLP0, RPS12, RPS13, RPS2, RPS7, RPS9, SNAP23, SNRPD2, STAM, TOP1, TUBB1, UBE2L3, WWOX
